Gene lists read by software from the paper's tables and supplementary files (Rummagene). Names were converted to human gene symbols, whatever the organism studied; row order is not kept.

Genes (414): ABCA2 ABCC12 ABCC6 ACADL ACD ACO1 ACTB ACTR8 ADCY8 ADHFE1 ADNP AGBL2 AGFG2 AKAP8L ALMS1 ANKRD11 ANKRD17 ANKRD26 ANKRD28 ANKRD37 APOL4 ARHGDIG ARID1A ARPC1B ASPDH ATF7IP ATG2A ATOSB ATP13A4 ATP4A ATP6V1A ATXN1 ATXN7L3 AURKA BAHD1 BAZ1B BCL9L BDP1 BIRC6 BLM BOP1 BRD10 BRPF1 BSN C5 C8B CACNA1D CACNA1G CACNB1 CAD CAMSAP2 CAMTA1 CAPG CARMIL2 CASP4 CBL CCDC106 CCDC34 CCDC88A CCDC88C CDH11 CDKN2AIP CELSR1 CEP126 CERS6 CHD3 CILP2 CLTC CNGB1 CNOT12 COL11A1 COL2A1 COL4A2 CORIN CPNE7 CPSF1 CRISPLD2 CSNK2B CTNND1 CTSZ CTU2 CUL7 CYSLTR2 DAPK3 DBN1 DCAF4 DDX27 DENND1A DENND4C DGCR8 DHX58 DISP3 DMRT1 DNAAF5 DNAH11 DNAH14 DNAJC10 DSC2 DYNC1H1 DYNC1I2 DYNC2LI1 DYRK1A E2F6 ECM2 EFTUD2 EGF EHMT2 EMILIN2 EPHB3 ERI1 ESS2 ETV3 EXT2 EYA1 FAM131A FANCD2 FBL FBXO32 FBXO43 FLNB FMNL3 FRY FZD8 FZD9 GAD2 GAL3ST4 GALNT18 GCN1 GIGYF2 GLUD2 GPR146 GRHL3 GRIN2A GRM7 H2AC15 H4C3 H6PD HCN4 HDAC9 HEG1 HFE HHLA1 HIF3A HIPK3 HIVEP1 HPSE HSPA2 IFNA5 IGF2R IGSF6 IKZF1 IMPG1 INPPL1 INTS1 INVS IPO9 IRF6 IRGC ITGB4 KAT6B KAZN KDM4C KIAA1143 KIDINS220 KIF21A KIF7 KMT2D KNDC1 KRT36 KRTAP13-3 LARGE1 LILRB1 LLGL2 LMLN LONP1 LPP LRRC49 LRRC73 LRRIQ1 LRWD1 MAB21L2 MAEL MAF MAX MBD3 MCF2L MCOLN2 MCU MDN1 MED12 MED13L MEIS2 MGAT5 MN1 MSI1 MUC4 MVP MYCBPAP MYH3 MYO15A MYO1E MYO9A NAA25 NAV3 NEDD4L NEIL1 NHERF2 NLGN2 NLRP1 NLRP10 NOTCH2 NPEPPS NUBP2 NUP98 NUTM1 OBSCN OR4X1 OR5T1 OR6C75 OTOA PADI1 PANX1 PAPPA PATJ PC PCDHA1 PCDHA4 PDZD7 PEG3 PER1 PHIP PIK3CA PITRM1 PKHD1L1 PLA2G3 PLD2 PLD3 PLEC PLEKHM2 PLK4 PNPLA2 POFUT2 POLE POLM POLR1F POMT2 POPDC3 PPP1R21 PPP2R5D PRDM13 PRKCI PRRC2B PRRC2C PSMC3 PTPN7 PTPRB PTPRU PUF60 PYCR2 PYGM R3HCC1L RAB24 RAD51 RALGAPA1 RANBP17 RAPGEF3 RBMS1 REEP3 RESF1 REXO1 RFC5 RFX1 RIPOR3 RNF123 RNF144A RNF208 RNF213 RNF39 RPL12 RPL5 RPRD2 RPS6 SATB2 SBNO2 SCAMP2 SEMA4F SERPINA1 SERPINA12 SETD6 SFTPA2 SGTB SH3BP1 SIGIRR SIKE1 SIN3A SIRPA SIRPG SKIC3 SLC18A1 SLC22A2 SLC25A41 SLC26A6 SLC2A9 SLC4A4 SLC5A8 SLC7A14 SLC9A2 SMAD4 SMC5 SMC6 SNAI1 SNAPC5 SNF8 SNIP1 SNRPB SNX32 SOCS5 SOS1 SOX11 SOX18 SOX5 SPATA31D1 SPG11 SPG7 SPHKAP SREK1 SRPK1 SRPRB SSH1 STAG2 STAMBP STARD9 SUPT16H SWAP70 SYNE1 SYTL2 TACC2 TACR1 TAF4 TAPBP TAS2R41 TBC1D22B TDRD12 TDRD6 TEK TET3 TEX2 TFIP11 TFRC TGFBR1 TGFBR2 THADA THAP3 THBS3 TKFC TLR5 TLR6 TM9SF3 TMEM132D TMEM139 TMEM205 TMEM260 TMEM37 TMPRSS11D TNFRSF6B TNFRSF8 TNKS TPP1 TPRG1 TRIM15 TRIM27 TRIM47 TRIM7 TRPM5 TSHZ3 TSPAN15 TSPAN33 TTC6 TTN TUT7 TXNRD2 UBE2S UBL3 ULK1 UNC13A URB1 USH1C USP24 USP9X UTF1 VRK2 WDFY3 WDR46 WDR90 XTBD1 YBX1 ZBTB11 ZC2HC1B ZC3H11A ZC3H18 ZC3H7B ZMYM4 ZNF106 ZNF256 ZNF365 ZNF397 ZNF418 ZNF425 ZNF469 ZNF503 ZNF600 ZNF608 ZNF638 ZNF765
Column: mmc2.xlsx-Table_S11-Table_S11_Denovolyzer_enrichment_results_by_gene_in_the_full_cohort_and_by_cleft_palate_subtype

Genes (417): ABCA12 ACACB ACBD5 ACSS2 ACTB ACTC1 ACTG1 ADH7 AHDC1 ALG9 ALX1 ALX3 AMELX AMER1 AMMECR1 ANKRD11 ANOS1 ARCN1 ARHGAP29 ARHGAP31 ARID5B ASXL1 ATN1 ATR ATRX B3GALT6 B3GAT3 B3GLCT B4GALT7 B9D2 BCOR BMP2 BMP4 BMPER BPNT2 BUB1B C2CD3 CADPS CASK CBFB CC2D2A CDC45 CDH1 CDH19 CDKN1C CDON CENPF CEP120 CEP290 CFAP57 CFDP1 CHD7 CHN2 CHRNA1 CHRNA7 CHRND CHRNG CHST14 CHSY1 CILK1 CKAP2L CLPTM1 CLPTM1L CNOT2 COG1 COG5 COL11A1 COL11A2 COL2A1 COL9A1 COL9A2 COL9A3 COLEC10 COLEC11 CPLANE1 CRYZ CTCF CTNND1 DAB1 DDX3X DDX59 DEAF1 DENND4B DHCR24 DHCR7 DHODH DIS3L2 DLG1 DLL4 DLX4 DNMT3B DOCK6 DONSON DUSP22 DVL1 DVL3 DYNC2H1 DYNC2I1 DYNC2I2 DYNC2LI1 EARS2 EBP ECEL1 EDN1 EDNRA EFNB1 EFTUD2 EIF2S3 EIF4A3 EMG1 EOGT EPG5 ERCC5 ESCO2 ESRP2 EVC EVC2 EYA1 FAM111A FAM149B1 FAM20C FANCL FBLN1 FBXO11 FGD1 FGF10 FGF17 FGF8 FGF9 FGFR1 FGFR2 FGFR3 FLNA FLNB FLRT3 FOXC2 FOXE1 FOXP2 FRAS1 FREM2 FTO FZD2 FZD6 G6PC3 GATA3 GATA6 GDF6 GJA1 GLI2 GLI3 GMNN GMPPB GNAI3 GNB1 GPC3 GPC6 GREM1 GRHL3 GRIP1 HAAO HDAC8 HNRNPK HOXA2 HS6ST1 HYAL2 HYLS1 IFT140 IFT172 IFT52 IFT57 IFT80 IFT88 IGF1R IGF2 IL1B IL1RN INPPL1 INTS1 INTU IRF6 ISM1 JAG2 KANSL1 KAT6A KAT6B KATNIP KCNJ2 KDM1A KDM6A KIAA0586 KIF22 KIF7 KIFBP KLF4 KLHL41 KMT2D KRAS LHX8 LMNA LMX1B LRP8 MAGEL2 MAP3K7 MAPRE2 MASP1 MBTPS2 MED12 MED13L MED25 MEGF10 MEIS2 MEOX1 METTL23 MIB1 MID1 MKS1 MN1 MSX1 MSX2 MUSK MYH3 MYMK NAA10 NBAS NBN NEB NECTIN1 NECTIN2 NEDD4L NEK1 NFASC NIPBL NOTCH1 NOTCH2 NSDHL NSMF NUDT6 NUP107 NUP188 NXN OFD1 ORC1 OTX2 PAX3 PAX7 PAX9 PDGFC PDGFRA PEX2 PEX7 PGAP2 PGAP3 PGM1 PHF8 PHGDH PHIP PHYH PIBF1 PIEZO2 PIGA PIGL PIGN PIGO PIGV PIK3R2 PLCB4 PLEKHA5 PLEKHA7 POLR1A POLR1B POLR1C POLR1D POMT1 POMT2 PORCN PPP1R21 PPP3CA PQBP1 PREPL PRICKLE1 PRRX1 PSAT1 PTCH1 PTCH2 PTDSS1 PTHLH PTPN11 PTPRS RAD21 RAI1 RAPSN RARB RBM10 RBM8A RBPJ RIC1 RIMS3 RIPK4 ROR2 RPGRIP1L RPL11 RPL26 RPL5 RPS17 RPS19 RPS23 RPS26 RPS28 RSPO2 RUNX2 RYK RYR1 SALL4 SATB2 SCARF2 SEC23A SELENOI SEMA3E SF3B4 SHH SHROOM3 SIX1 SIX3 SIX5 SKI SLC10A7 SLC26A2 SLC35D1 SMAD2 SMAD3 SMAD4 SMC1A SMC3 SMCHD1 SMG9 SMO SMOC1 SMPD4 SMS SNAP29 SNRPB SNTG1 SON SOX2 SOX9 SP8 SPECC1L SPOP SPRY4 SRCAP STAC3 STAG2 STAMBP STIL STRA6 STXBP1 SUFU SUMO1 TAPT1 TBX1 TBX10 TBX15 TBX2 TBX22 TBX4 TCOF1 TCTN2 TCTN3 TELO2 TFAP2A TFAP2B TGDS TGFB1 TGFB2 TGFB3 TGFBR1 TGFBR2 TGIF1 TMCO1 TMEM216 TMEM67 TP63 TRAPPC9 TRIM37 TRRAP TSR2 TTC21B TUBB TWIST1 TWIST2 TXNL4A TXNRD2 UBB UFD1 UGT1A9 UQCC2 USP9X VAX1 WASHC5 WDPCP WDR11 WDR19 WDR35 WNT3 WNT4 WNT5A WNT7A XYLT1 YAP1 YWHAE ZBTB24 ZC4H2 ZEB2 ZIC2 ZIC3 ZMPSTE24 ZSWIM6
Column: mmc2.xlsx-Table_S12-Table_S12_List_of_OFC-associated_genes

Genes (418): ABCA12 ACACB ACBD5 ACSS2 ACTB ACTC1 ACTG1 ADH7 AHDC1 ALG9 ALX1 ALX3 AMELX AMER1 AMMECR1 ANKRD11 ANOS1 ARCN1 ARHGAP29 ARHGAP31 ARID5B ASXL1 ATN1 ATR ATRX B3GALT6 B3GAT3 B3GLCT B4GALT7 B9D2 BCOR BMP2 BMP4 BMPER BPNT2 BUB1B C2CD3 CADPS CASK CBFB CC2D2A CDC45 CDH1 CDH19 CDKN1C CDON CENPF CEP120 CEP290 CFAP57 CFDP1 CHD7 CHN2 CHRNA1 CHRNA7 CHRND CHRNG CHST14 CHSY1 CILK1 CKAP2L CLPTM1 CLPTM1L CNOT2 COG1 COG5 COL11A1 COL11A2 COL2A1 COL9A1 COL9A2 COL9A3 COLEC10 COLEC11 CPLANE1 CRYZ CTCF CTNND1 DAB1 DDX3X DDX59 DEAF1 DENND4B DHCR24 DHCR7 DHODH DIS3L2 DLG1 DLL4 DLX4 DNMT3B DOCK6 DONSON DUSP22 DVL1 DVL3 DYNC2H1 DYNC2I1 DYNC2I2 DYNC2LI1 EARS2 EBP ECEL1 EDN1 EDNRA EFNB1 EFTUD2 EIF2S3 EIF4A3 EMG1 EOGT EPG5 ERCC5 ESCO2 ESRP2 EVC EVC2 EYA1 FAM111A FAM149B1 FAM20C FANCL FBLN1 FBXO11 FGD1 FGF10 FGF17 FGF8 FGF9 FGFR1 FGFR2 FGFR3 FLNA FLNB FLRT3 FOXC2 FOXE1 FOXP2 FRAS1 FREM2 FTO FZD2 FZD6 G6PC3 GATA3 GATA6 GDF6 GJA1 GLI2 GLI3 GMNN GMPPB GNAI3 GNB1 GPC3 GPC6 GREM1 GRHL3 GRIP1 HAAO HDAC8 HNRNPK HOXA2 HS6ST1 HYAL2 HYLS1 IFT140 IFT172 IFT52 IFT57 IFT80 IFT88 IGF1R IGF2 IL1B IL1RN INPPL1 INTS1 INTU IRF6 ISM1 JAG2 KANSL1 KAT6A KAT6B KATNIP KCNJ2 KDM1A KDM6A KIAA0586 KIF22 KIF7 KIFBP KLF4 KLHL41 KMT2D KRAS LHX8 LMNA LMX1B LRP8 MAGEL2 MAP3K7 MAPRE2 MASP1 MBTPS2 MED12 MED13L MED25 MEGF10 MEIS2 MEOX1 METTL23 MIB1 MID1 MKS1 MN1 MSX1 MSX2 MUSK MYH3 MYMK NAA10 NBAS NBN NEB NECTIN1 NECTIN2 NEDD4L NEK1 NFASC NIPBL NOTCH1 NOTCH2 NSDHL NSMF NUDT6 NUP107 NUP188 NXN OFD1 ORC1 OTX2 PAX3 PAX7 PAX9 PDGFC PDGFRA PEX2 PEX7 PGAP2 PGAP3 PGM1 PHF8 PHGDH PHIP PHYH PIBF1 PIEZO2 PIGA PIGL PIGN PIGO PIGV PIK3R2 PLCB4 PLEKHA5 PLEKHA7 POLR1A POLR1B POLR1C POLR1D POMT1 POMT2 PORCN PPP1R21 PPP3CA PQBP1 PREPL PRICKLE1 PRRX1 PSAT1 PTCH1 PTCH2 PTDSS1 PTHLH PTPN11 PTPRS RAD21 RAI1 RAPSN RARB RBM10 RBM8A RBPJ RIC1 RIMS3 RIPK4 ROR2 RPGRIP1L RPL11 RPL26 RPL5 RPS17 RPS19 RPS23 RPS26 RPS28 RSPO2 RUNX2 RYK RYR1 SALL4 SATB2 SCARF2 SEC23A SELENOI SEMA3E SEPTIN9 SF3B4 SHH SHROOM3 SIX1 SIX3 SIX5 SKI SLC10A7 SLC26A2 SLC35D1 SMAD2 SMAD3 SMAD4 SMC1A SMC3 SMCHD1 SMG9 SMO SMOC1 SMPD4 SMS SNAP29 SNRPB SNTG1 SON SOX2 SOX9 SP8 SPECC1L SPOP SPRY4 SRCAP STAC3 STAG2 STAMBP STIL STRA6 STXBP1 SUFU SUMO1 TAPT1 TBX1 TBX10 TBX15 TBX2 TBX22 TBX4 TCOF1 TCTN2 TCTN3 TELO2 TFAP2A TFAP2B TGDS TGFB1 TGFB2 TGFB3 TGFBR1 TGFBR2 TGIF1 TMCO1 TMEM216 TMEM67 TP63 TRAPPC9 TRIM37 TRRAP TSR2 TTC21B TUBB TWIST1 TWIST2 TXNL4A TXNRD2 UBB UFD1 UGT1A9 UQCC2 USP9X VAX1 WASHC5 WDPCP WDR11 WDR19 WDR35 WNT3 WNT4 WNT5A WNT7A XYLT1 YAP1 YWHAE ZBTB24 ZC4H2 ZEB2 ZIC2 ZIC3 ZMPSTE24 ZSWIM6
Column: mmc2.xlsx-Table_S12-Unnamed_1; mmc2.xlsx-Table_S12-Unnamed_6; mmc2.xlsx-Table_S12-Unnamed_10

Genes (964): ABCB10 ABHD17A ACAA1 ACOT13 ACTA2 ACTB ACTC1 ACTG1 ACTN2 ADM AFP AGR2 AHNAK AHSP AIF1 AKAP12 AKAP19 AKAP7 ALAD ALAS2 ALDOA ALOX5AP AMBP ANGPTL4 ANK1 ANKRD37 ANP32B ANXA3 ANXA6 AP1M2 AP1S2 AP2S1 APBB1IP APLNR APLP1 APOA1 APOA2 APOC1 APOE APRT ARHGAP29 ARHGDIB ARID5B ARL4A ARL4C ARLN ARPC1A ARPC1B ARPC2 ARPC3 ARPC5 ARRB2 ARSL ASS1 ATF4 ATP1B3 ATP2A2 ATP2B1 ATP5F1B ATP5IF1 ATP5MC3 ATP5PF ATP6V0B ATRX B2M BAMBI BASP1 BAZ1A BCAM BCAR3 BEX1 BEX3 BGN BLVRB BMP4 BNIP3 BPGM BRI3 BSG BST2 BTF3 BTG1 C12orf57 C1QA C1QC C3orf52 CA14 CA2 CALCRL CALD1 CALHM6 CALM1 CALM2 CAMK2N1 CAP2 CAPZB CARHSP1 CAVIN1 CCDC34 CCDC80 CCDC85B CCND2 CCND3 CCNI CCNL1 CD14 CD164 CD276 CD300A CD34 CD36 CD40 CD47 CD53 CD63 CD68 CD74 CD81 CD93 CDH1 CDH11 CDH2 CDH3 CDH5 CDH6 CDKN1C CDX1 CDX2 CDX4 CEBPB CELF2 CENPV CENPW CHCHD10 CHCHD2 CHPT1 CIRBP CITED2 CKB CKLF CKM CLDN11 CLDN3 CLDN4 CLDN6 CLDN7 CLIC1 CLMP CLTA CLU CMTM8 CNBP CNMD CNN1 CNN2 CNP CNPY2 CNTFR COL18A1 COL1A1 COL1A2 COL2A1 COL3A1 COL5A2 COL6A1 COL6A2 COL6A3 COLEC12 CORO1A COTL1 COX5B COX6B1 COX6C COX7B COX7C COX8A COXFA4L2 CPED1 CPOX CR1L CRABP1 CRABP2 CREG1 CRIP2 CRMP1 CRYAB CRYM CSF1R CSRP1 CSRP3 CST3 CTSB CTSC CTSD CTSE CTSS CTSZ CTTNBP2 CUEDC2 CXADR CXCL12 CXCR4 CYB5A CYBA CYBB CYP26A1 DAAM1 DAB2 DCN DCXR DDIT4 DDOST DDR2 DDX5 DIPK1B DLL3 DLX5 DMKN DNAJA1 DOK4 DPPA4 DPYSL2 DPYSL3 DPYSL4 DPYSL5 DSC2 DSG2 DSP DST DSTN DUSP6 DUSP9 ECSCR EDNRB EEF1A2 EEF1B2 EFEMP1 EFHD2 EFNA1 EGFL7 EGR1 EIF1B EIF4A1 EIF4G2 EIF5 EIF5A ELAVL2 ELAVL3 ELAVL4 ELF3 ELK3 EMCN EMP3 ENC1 ENG ENO1 ENO2 ENO3 EPB41L2 EPB42 EPCAM ERBB3 ERG28 ERP29 ESAM ESRP1 ETV4 EVA1B EZR F2 FABP3 FABP5 FABP7 FAM107B FAM162A FBL FBLN1 FBN2 FBXO17 FBXO7 FCER1G FCGRT FECH FERMT3 FEZ1 FGB FGF17 FGF8 FGFBP3 FIGN FILIP1 FKBP1A FKBP8 FLRT2 FLT1 FN1 FOS FOXA1 FOXA2 FOXA3 FOXC1 FOXD1 FOXD3 FOXF1 FOXP1 FREM2 FRZB FST FSTL1 FTH1 FTL FXYD1 FXYD5 FYB1 FZD3 GAMT GAPDH GATA1 GATA3 GATA4 GATA6 GDI1 GFRA1 GFRA3 GGH GIMAP4 GJA1 GLIPR1 GLRX GLRX5 GMDS GMFG GNAI2 GNAS GNG11 GOLGB1 GPC3 GPM6B GPR34 GPRC5C GPSM3 GPX1 GREB1 GSN GSTA1 GSTA2 GSTO1 GSTP1 GUK1 GYPA GYPB GYPC GYPE H1-10 H1-3 H3-3B HACD1 HAND1 HAND2 HAPLN1 HBA1 HBA2 HBE1 HBG1 HBG2 HBM HBQ1 HBZ HCST HDDC2 HEMGN HES4 HES6 HES7 HHEX HINT1 HK1 HLA-A HLA-C HLA-E HLX HMBS HMGA1 HMGA2 HMGB1 HMGN1 HMGN2 HNRNPA1 HNRNPA3 HOXA1 HOXA5 HOXA7 HOXA9 HOXB7 HOXB8 HOXB9 HOXC6 HOXC8 HOXC9 HOXD1 HPN HSF1 HSP90AA1 HSPA8 HSPB1 HSPB2 HSPB7 HSPG2 ICAM2 ICAM4 ID1 ID2 ID3 ID4 IDH1 IER2 IER3 IER5L IFI16 IFITM2 IFITM3 IFRD1 IGF2 IGFBP2 IGFBP3 IGFBP4 IGFBP5 IL11RA IL40 IL6ST INSC IRX2 ISYNA1 ITGB1 ITGB2 ITM2A ITM2B ITM2C JAM2 JPT1 JUN JUND KCTD12 KDELR1 KDR KEL KIF21A KIF5C KLC1 KLF1 KLHDC8A KLK6 KRT18 KRT19 KRT8 L1TD1 LAMB1 LAPTM4A LAPTM4B LAPTM5 LCP1 LDB2 LDB3 LDHA LDHB LGALS3 LGALS8 LGI4 LIMCH1 LIN28A LITAF LIX1 LMO2 LMO4 LRIG3 LRRC17 LRRN1 LST1 LUM LXN LY6E LYL1 LYPD6B MAF MAFB MAGED2 MAL2 MAP1B MAP2 MARCKS MARCKSL1 MDFI MDH1 MDK MEF2C MEIS1 MEIS2 MEOX1 MEOX2 MEST METRN MFAP2 MFGE8 MGST2 MGST3 MICOS10 MIF MIMS2 MLEC MLLT3 MORF4L1 MOXD1 MPC2 MPZ MRPS26 MSN MT-CO2 MT-CO3 MT-CYB MT-ND1 MT-ND3 MT-ND4 MT1E MT1F MT1G MT1H MT1X MT2A MTTP MTURN MXD4 MXRA8 MYBPC3 MYDGF MYEF2 MYH10 MYH6 MYL12A MYL12B MYL3 MYL4 MYL6 MYL7 MYL9 MYOM1 MYRF MYT1 NAP1L1 NCF4 NEBL NELL2 NES NEXN NFE2 NHERF1 NHERF2 NICOL1 NID2 NINJ1 NKX2-5 NME1 NME4 NOVA1 NPC2 NPM1 NPM3 NPR3 NPY NR2F1 NR2F2 NRIP1 NRP1 NSG1 NT5DC4 NTRK2 NTS NUDT4 OAF OAZ1 OSBP2 OSR1 OSTF1 P4HA1 PABPC1 PAICS PAPSS1 PAWR PAX1 PAX3 PAX6 PAX8 PAX9 PBX1 PCBD1 PCBP4 PCGF5 PCOLCE PDGFRA PDIA3 PDIA6 PDK1 PDLIM1 PDLIM2 PDLIM4 PDLIM5 PDPN PEG10 PEG3 PERP PFKP PFN1 PGAM1 PGAM2 PGK1 PGM1 PHACTR2 PHACTR3 PHYHIPL PIM3 PITX1 PITX2 PKLR PKM PKP2 PLAGL1 PLAT PLD4 PLEK PLEKHA4 PLEKHB1 PLN PLOD2 PLP1 PLPP3 PLS3 PLVAP PLXND1 PNISR POLR2L POMP POSTN POU3F2 PPA1 PPDPF PPIA PPIC PPP1R14C PPP1R18 PPP1R3C PRCP PRDX2 PRDX6 PRMT1 PROCR PRRX1 PRRX2 PRSS8 PRTG PSMB5 PTMA PTPN6 PTPRC PTPRF PTPRZ1 PYCARD QPRT RAB13 RAB25 RAB32 RAB34 RAC2 RACK1 RAMP2 RAN RARRES2 RASGRP3 RBM24 RBMS1 RBP1 RBPMS RCN2 RDX REC8 RESF1 REST RFESD RFX4 RGCC RGMA RGS10 RGS5 RHAG RHCE RHOB RHOBTB3 RHOC RHOG RNASET2 RND2 RPL10A RPL11 RPL12 RPL13 RPL13A RPL14 RPL15 RPL18 RPL18A RPL19 RPL21 RPL22 RPL23 RPL23A RPL24 RPL26 RPL27 RPL27A RPL29 RPL3 RPL30 RPL32 RPL34 RPL35 RPL35A RPL36 RPL37 RPL37A RPL38 RPL39 RPL4 RPL41 RPL5 RPL6 RPL7 RPL7A RPL8 RPL9 RPLP0 RPLP1 RPRM RPS10 RPS12 RPS13 RPS14 RPS15 RPS15A RPS16 RPS18 RPS19 RPS2 RPS20 RPS23 RPS24 RPS27 RPS27A RPS27L RPS28 RPS29 RPS3 RPS3A RPS4X RPS4Y1 RPS5 RPS6 RPS7 RPS8 RPS9 RPSA RPSA2 RRAD RSPO3 RTN3 RTN4 S100A10 S100A11 S100A13 S100A16 S100A4 S100A6 S100B SAMHD1 SAT1 SCG3 SCG5 SCRG1 SDC2 SDCCAG8 SELENBP1 SELENOP SELENOW SERF2 SERPINA1 SERPINB6 SERPINF1 SERPINH1 SFN SFRP1 SFRP2 SH3BGR SH3BGRL3 SH3BP5 SH3YL1 SHC1 SHISA2 SHMT2 SIGMAR1 SINHCAF SIX1 SLC15A3 SLC16A3 SLC25A37 SLC25A39 SLC25A4 SLC25A5 SLC29A1 SLC2A1 SLC2A3 SLC30A10 SLC38A5 SLC39A6 SLC39A8 SLC4A1 SLC8A1 SMAGP SMC6 SMIM1 SMIM5 SMPX SNAI1 SNAI2 SNCA SNRPD2 SNRPE SNTA1 SNX3 SOD1 SORBS2 SOST SOX10 SOX11 SOX17 SOX2 SOX3 SOX7 SOX9 SPARC SPI1 SPINK1 SPINT1 SPINT2 SPP1 SPRY1 SPTA1 SPTBN1 SRGAP3 SRGN ST6GALNAC1 STMN3 STMN4 STRA6 STRADB SUSD3 SYT1 SYT11 TACSTD2 TAGLN TAGLN2 TAGLN3 TAL1 TBX3 TBX6 TBXT TCEAL9 TCF21 TCF4 TECRL TESC TF TFAP2A TFAP2B TFPI TGFB1 TGFBI THY1 TIE1 TIMP1 TLCD4 TLE5 TM4SF18 TM7SF2 TMEM141 TMEM14B TMEM14C TMEM54 TMEM88 TMEM98 TMOD1 TMSB10 TMSB4X TNFAIP8 TNNC1 TNNI1 TNNI3 TNNT1 TNNT2 TOMM7 TPD52L1 TPI1 TPM1 TPM2 TPM3 TPM4 TPPP3 TPT1 TRIM55 TSC22D1 TSHZ2 TSPAN13 TSPAN18 TSPAN32 TSPAN6 TSTD1 TTN TTR TTYH1 TUBA1A TUBB TUBB1 TUBB2A TUBB2B TUBB6 TWIST1 TYROBP UBAC1 UCHL1 UCP2 UGP2 UNC45B UQCRH URAD UROD UROS UTRN VAMP5 VAMP8 VCAN VEGFA VSIR VTN WDR54 WDR86 WFDC2 WLS WNT5B WSB1 WT1 WWTR1 YBX1 ZCCHC17 ZEB2 ZFAND5 ZFP36L1 ZFP36L2 ZIC1
Column: mmc2.xlsx-Table_S17-Table_S17_Marker_genes_for_human_embryos_at_PCW_3-5

Paper: PMC12808955 (part 2 of 2)
